Source: Rummagene, which extracts columns of genes from supplementary tables. Genes are given as human symbols even where the study used another organism, and not in the table's order.

Genes (11): SLCO1A2, SLCO1B1, SLCO1B3, SLCO1C1, SLCO2A1, SLCO2B1, SLCO3A1, SLCO4A1, SLCO4C1, SLCO5A1, SLCO6A1
Column: v1.xml-Table_1-OATP

Paper: PMC3257355
